Paper: PMC8087668
Gene lists read by software from the paper's tables and supplementary files (Rummagene). Names were converted to human gene symbols, whatever the organism studied; row order is not kept.

Column: 41467_2021_Article_22608.nxml--GeneID; 41467_2021_Article_22608.nxml--Name
Caption: and were further developed leading to the identification of the potent and selective compound FH-13**2**  EdgeR report of differentially expressed genes 18 h post-treatment with 1 µM FH-1321UCHL1AL035425.3FBN2NID1ADGRL2IGF2BP1XISTVCANADAMTS1SNORA74BSLIT2MYBL2IRS4FAT1MYO10COL2A1RNY1LAMC1PLS3DSPBIRC5SCARNA7FSTL1SNORD8PTPRFFOXM1SNORD89SNORD94CKBDSG2RN7SKP80AMOTLDLRANKRD12RNF139AC020898.1NPIPB13
Genes (27): ADAMTS1, ADGRL2, AMOT, ANKRD12, BIRC5, CKB, COL2A1, DSG2, DSP, FAT1, FBN2, FOXM1, FSTL1, IGF2BP1, IRS4, LAMC1, LDLR, MYBL2, MYO10, NID1, NPIPB13, PLS3, PTPRF, RNF139, SLIT2, UCHL1, VCAN
